Gene lists read by software from the paper's tables and supplementary files (Rummagene). Names were converted to human gene symbols, whatever the organism studied; row order is not kept.

Genes (73): AKAP13 ARHGEF6 ATP2A3 BCL11B CARD16 CD2 CD247 CD37 CD3D CD3E CD3G CD52 CD69 CD84 CELF2 CEP135 CHD3 CLEC2D CORO1A CTLA4 DENND3 DUSP4 ENTPD1 FBXO38 FCMR FOXP3 FXYD5 FYB1 GNG2 H2BC15 HACD1 HLA-F ICOS IL2RB IL2RG IL7R IRF9 ITGB2 MYCBP2 NCBP1 NCOR2 NIBAN1 PGAP1 PHACTR2 PTPN7 PTPRC RAC2 RIPK3 RPS6KA5 SAMD9 SAP25 SIRPG SKAP1 SLC2A3 SLFN5 SPOCK2 STK17B SULT1A3 TACC3 TAP1 TBC1D10C TIGIT TMX3 TNFAIP3 TNFRSF18 TNFRSF1B TNFRSF4 TRANK1 UPF1 YIPF4 ZDHHC8 ZNF592 ZNF721
Column: 42003_2025_8642_MOESM2_ESM.xlsx-Table_S14-geneid

Genes (21): AKAP13 ATP2A3 CD52 CHD3 CTLA4 DENND3 FBXO38 FXYD5 IL2RB IL2RG MYCBP2 NCBP1 SAMD9 SIRPG SLC2A3 TACC3 TAP1 TNFAIP3 TNFRSF4 UPF1 YIPF4
Column: 42003_2025_8642_MOESM2_ESM.xlsx-Table_S20-Genes_used_for_diagnosis_of_membranous_nephropathy; 42003_2025_8642_MOESM2_ESM.xlsx-Table_S21-Genes_used_for_diagnosis_of_membranous_nephropathy

Genes (35): AKAP13 ATP2A3 BCL11B CD52 CHD3 CLEC2D CORO1A CTLA4 DENND3 DUSP4 FBXO38 FOXP3 FXYD5 ICOS IL2RB IL2RG IL7R IRF9 ITGB2 MYCBP2 NCBP1 PGAP1 PTPN7 PTPRC RAC2 SAMD9 SIRPG SLC2A3 TACC3 TAP1 TNFAIP3 TNFRSF1B TNFRSF4 UPF1 YIPF4
Column: 42003_2025_8642_MOESM2_ESM.xlsx-Table_S20-Genes_used_for_diagnosis_of_Nephrotic_syndrome

Genes (51): CCR7 CD28 CD3D CD3E CD3G CD4 CD69 CD8A CD8B CTLA4 ENTPD1 EOMES FOXP3 GNLY GZMA GZMB GZMK HAVCR2 HIF1A HOPX ICOS ID2 IFNG IKZF2 IL17A IL17F IL2 IL2RA IL7R KLRD1 KLRF1 LAG3 LAMTOR3 LEF1 LTB NKG7 NR4A1 PDCD1 PRF1 PTPRC RUNX3 SELL SLFN5 TBX21 TCF7 TIGIT TNFRSF14 TNFRSF9 TOX ZEB2 ZNF683
Column: 42003_2025_8642_MOESM3_ESM.xlsx-Data_S4-Genes

Paper: PMC12335521
